Paper: PMC10102831
Gene lists read by software from the paper's tables and supplementary files (Rummagene). Names were converted to human gene symbols, whatever the organism studied; row order is not kept.

Column: vdad021.nxml--Gene_ID
Caption: 8 in “soft” biopsies that were found to be differentially expressed on every iteration (**Table 2**)  Differentially Expressed Genes: List of Most Stable Differentially Expressed Genes between “Stiff” and “Soft” Biopsies after Patient-wise Leave-one-out ValidationMEDAGCR1SULF1KRT18CD163DNM3OSCARMNPLAGL1NRP1TBC1D8BCOL14A1COL4A1CCDC102BDAB2ITGA1MAN1A1UACAATP8B1PDE3APLA2R1PRKG1EDNRACOL5A2CPMPAPSS2ABCA8PDE5AKCNJ2PECAM1FLT1FCHO2TMEM87BSCAF11TBC1D1GOLGA4CBSLINC00623OLFM2DAB1CA8LRRC24STMN4FBLL1
Genes (40): ABCA8 ATP8B1 CA8 CBS CCDC102B CD163 COL14A1 COL4A1 COL5A2 CPM CR1 DAB1 DAB2 EDNRA FBLL1 FCHO2 FLT1 GOLGA4 ITGA1 KCNJ2 KRT18 LRRC24 MAN1A1 MEDAG NRP1 OLFM2 PAPSS2 PDE3A PDE5A PECAM1 PLA2R1 PLAGL1 PRKG1 SCAF11 STMN4 SULF1 TBC1D1 TBC1D8B TMEM87B UACA

Column: vdad021_suppl_supplementary_material.docx-2-Symbol
Caption: the patients, tumor volumes, and mean |G*|norm and φ norm values are listed in **Supplementary Table 1**  Click here for additional data file
Genes (191): ABCA8 ABL2 ADAM12 ADAMTS12 ADAMTS2 ADAP2 ADGRF5 AKAP13 AMZ1 ARK2C ASPN ATP8B1 BNC2 C14orf132 C1QL1 C1QTNF6 CA8 CASKIN1 CASQ1 CBS CCDC102B CCL18 CD163 CD2AP CD36 CDC42EP4 CDIP1 CHST9 CKB COL12A1 COL14A1 COL15A1 COL1A2 COL4A1 COL4A2 COL5A2 COL8A1 CPM CPNE8 CPT1A CR1 CRIP1 CTNNA2 CTSC DAB1 DAB2 DBNDD1 DEAF1 DIPK1B DNAJC13 DPP4 DSC2 DSCAM EDEM1 EDNRA EGFLAM ELFN2 ENHO ENTPD7 EOGT ERBB4 EXPH5 FAM241A FBLL1 FBN1 FBXO2 FCHO2 FGFR3 FLT1 FN1 FRK FSD1 FUT9 FXYD6 FZD5 GABBR2 GADD45G GDAP1L1 GJC1 GOLGA4 H2AC20 H2BC26 HECA HK3 HSD11B1L HSPBP1 IGFBP4 IKBIP IL2RA INTS6L ITGA1 ITGA4 ITGB1 ITGBL1 KCNH2 KCNJ2 KIF16B KRT18 LAMB1 LGI1 LHFPL2 LOXL2 LPIN1 LPP LRRC24 LRRFIP1 LUM MAF MAN1A1 MAN2A1 MAPK8IP2 MARCO MBOAT1 MCAM MEDAG MIA2 MMP1 MMP11 MMP14 MMP19 MMRN2 MVD MYH7 MYO1D MYO1E MYT1L NDUFB7 NID2 NRP1 NSG2 NTRK2 OLFM2 OTULIN PAPPA PAPSS2 PDE3A PDE5A PDXP PECAM1 PIN1 PKD2 PLA2R1 PLAGL1 PLPPR4 PLXDC1 PNMA8A POMGNT2 PRF1 PRKG1 PTPRN2 RAB33A RAB6B RCOR2 REPIN1 REST RFLNB RHBDL3 RIMKLA RNPS1 SCAF11 SCPEP1 SEPTIN3 SLC17A6 SLC22A17 SLC25A10 SLC40A1 SLC6A11 SMPDL3A STC1 STMN2 STMN4 SULF1 SWAP70 TBC1D1 TBC1D8B TES TGFBR2 THRA TMEM198 TMEM26 TMEM37 TMEM87B TNFSF11 TRAM2 TRPV2 UACA UTRN VSIG4 WNT7A YJU2 ZNF219
